Gene lists read by software from the paper's tables and supplementary files (Rummagene). Names were converted to human gene symbols, whatever the organism studied; row order is not kept.

Genes (1036): OCIAD2, MLC1, CAST, DUSP6, BBX, FTH1, TRIM28, NT5C, ITGAL, TUBB, PIM1, KLF4, RNASEH2B, POLD2, AKIRIN2, UPP1, MAFB, LTA4H, NINJ1, MCM5, MICOS10, SPNS3, GRHPR, SH3BGRL3, SRSF3, CTSZ, PSMA3, LSM2, BEX3, BEX4, EVI2B, ANGPT1, CD93, SNRPD1, NME1, CTSW, NPC2, GGCT, MZT2B, LACTB, CD81, PSTPIP1, TFPI, TET2, FLT3, SVIL, MS4A7, CCDC88B, TLR4, IL3RA, DDAH2, PSME1, XBP1, HOXA9, PTPN18, PAIP2, RPL3, CHMP4B, IDH2, KRT18, SLC44A1, H1-3, CPVL, TAOK3, MSI2, RPL7L1, RPAP2, CKLF, MTHFD2L, CHST12, GPCPD1, RPL35, MXD1, CHD4, STMN1, PPM1G, SCPEP1, B2M, SUPT16H, LY96, TNFAIP2, GLUL, CD302, BST1, CLEC12A, FCGR2A, FCER1G, DENND10, YPEL2, BTF3, CPXM1, AGO4, FGL2, PDCD4, NOB1, RNF125, RALBP1, LSM7, ATP5IF1, RBM47, RBMX, FCGRT, SAT2, EFHD2, CDK6, CD63, UBB, RPSA, SRSF10, CTSH, EEF1B2, CARD16, SYPL1, LSM5, DARS1, RPA3, ATP5MJ, DAD1, HNRNPA3, ATP6V1F, ZFAND5, FBL, HNRNPDL, SLC7A7, PYURF, CXXC5, RNH1, URI1, CTSS, CAPNS1, S100A12, SERF2, RPS3A, ITGB2, ODF2L, SH3BP2, ACP1, CCPG1, DOK2, ARRB2, C1QBP, LGALS3, SSRP1, ARPC3, MAP3K2, GAS7, GM2A, EGFL7, ATP6V0D1, CYTL1, PGAM1, CNIH4, RAB8A, CFL1, LMNA, PRNP, RIPOR2, GPSM3, TPR, PRDX6, NOP10, MPC2, S100A4, NCKAP1L, MARCHF1, ACTR2, MBNL1, TUBB4B, KIF20B, CDA, ATP5F1A, BZW2, LY6E, TAF9, NUP214, SNRPD2, CACYBP, PLEC, FTL, MMADHC, MYO1F, CEBPA, SNRPG, NRIP1, ESD, MRPL33, BRI3, SAP30, NCOA7, PWP1, RPL41, BLVRB, MYADM, TEX30, NICOL1, H2AZ1, DCTPP1, HNRNPM, RAN, HNMT, MVP, SATB1, PHF14, LUC7L3, HMGA1, SIRPB1, CDC42EP3, USP3, CBX5, PCNX1, GTF3A, GAA, RPS10, LPIN1, AOAH, SOX4, CPPED1, STXBP2, UBE2S, PAICS, TMEM167A, MT2A, SDCBP, ACSL1, JUN, NUDT5, SRM, EMILIN2, ANXA2, NDUFB9, ITM2A, AP2S1, MARCKS, GUCY1A1, SRGN, TXN, RBIS, H1-10, MRPS26, RPS21, THYN1, SLC25A37, HLA-C, SRSF2, CEP57, LGALS3BP, RPS4X, CD37, RALA, CAT, SFPQ, RACK1, RNASE6, ALOX5AP, RBM8A, NHP2, KPNB1, NUCKS1, TYMP, FCN1, ELOB, RPS12, ASAH1, CTSD, SF3B6, ZBTB7A, CD55, CORO1A, CSGALNACT2, DNPH1, POLR1F, ARID1B, RPS23, LYRM1, QKI, PPA2, TPP1, P4HB, VCAN, NRGN, AGTRAP, PFDN4, TOPORS, GNS, ARMH1, PLAC8, RAB11FIP1, TAGLN2, RPS5, TUBA1B, GSPT1, CD47, SAT1, SPI1, ZRANB2, PLD3, TAF1D, TLN1, PNN, SMAP2, PM20D2, MNDA, SYTL1, SNRPF, SVIP, RPL5, EEF2, GLRX, APOBR, GTF2I, CCT7, IMP3, NCF2, LYZ, NAE1, TRIM38, TSTD1, SMARCA5, IFI27L2, CAMLG, SNU13, HSPD1, RPS15, SMARCC1, HIPK2, GADD45GIP1, CTSA, SEC11A, THEMIS2, CALR, EIF5B, IL10RA, SLC11A1, G3BP1, RPS8, PRKAG2, DMXL2, TFDP2, CMSS1, CBFA2T3, PDLIM1, EIF3D, RPS27A, LARS1, STK17B, LYL1, NAP1L1, VSIR, RUNX1, CPD, LDHA, MRPL51, TCF4, DDX1, ZYX, FKBP1A, MEGF9, IGLL1, SRP72, NME4, EMP3, TARBP1, SEPTIN6, RPL37A, HNRNPA0, RPL15, GYPC, CCL23, FOSL2, KCTD12, EIF1AX, GLS, HTATSF1, LRRC25, EMID1, RPL7, C5AR1, EMB, OAZ1, TOMM20, ADCY7, NUMB, ANP32B, CEBPB, EBPL, UCP2, PCLAF, FKBP4, SEPTIN7, AMN, TNFRSF1B, ARHGDIB, PLIN2, HNRNPA2B1, GCSH, RFLNB, SRSF5, ZEB2, RPS25, MS4A6A, ZNF385A, POLR2I, KIAA0930, CSTA, H1-2, AHR, HDAC2, CHD9, RHOG, IGSF6, ANKRD28, DUSP1, UBE2D1, RAB13, LRRFIP1, EHBP1L1, RSL24D1, RPL29, RANBP1, SOD2, LAPTM4B, ZCRB1, CDC42, CD4, MSH6, RPL24, HCST, H2AC6, PRMT1, RGS2, GAMT, FCGR1A, RPS2, NFKBIA, MYB, AGFG1, SMC4, HOXB3, DNAJC9, PCNA, RASSF4, NUDT1, ST3GAL4, CHCHD10, GMFG, LGALS2, AK3, TCP1, NOP53, HMGB1, AKR1C3, CYTIP, GABARAP, PTPRE, DENR, RPL22L1, NOP56, ZFP36L2, GCA, CIMAP1B, RPL4, ATP5MC1, PEBP1, HSD17B12, SSB, CASP6, CD99, ASAP1, LRP1, ORAI1, ATP6AP2, RPL35A, RPL8, SMC2, ZBED11, NUCLEOLIN, COTL1, CFD, NOLC1, CNPY3, LILRA2, RNF220, CMBL, EVA1B, SEPTIN11, DAZAP2, MLEC, SLC39A3, CPNE1, HLA-DMB, HINT1, NPM1, PTPRC, UBR4, ITM2C, DNAJC1, DKC1, FOXP1, MZB1, ANXA5, PRKCB, PEPD, ID2, CFAP298, SLC25A36, ATXN7L3B, PILRA, RPS3, GADD45A, NACA, KDM5B, NBDY, MCM3, AIF1, CBX3, RPL13, IGFBP2, ARHGAP26, H2AJ, IGFBP7, PTGES3, LDHB, KHDRBS1, UPF3A, TOMM7, FLNA, CD52, MAP7, TMSB10, ABI2, PMAIP1, H3-3B, PLAUR, HLA-DQB1, CDKN2D, TUT4, ZC3H13, ARHGEF40, TLR2, RPL14, C1orf162, CYBA, GPATCH4, BCL6, SULT1A1, MYH9, SLC38A1, IRAK3, VDAC3, MFSD1, ARHGAP45, SRSF7, MYL12A, C9orf72, FKBP3, CD69, PTP4A2, MZT2A, FAM117A, ITGAX, H1-4, RPL11, PARP1, ATRX, RNF130, YBX3, SERP1, SLC2A3, DNAJB6, EBNA1BP2, SRP9, BLOC1S1, TCEAL4, FBXL5, ITPR2, ZNF428, SERBP1, CCT8, YWHAQ, TMEM170B, METRNL, HMGN2, HNRNPR, FAR1, BTG1, SSBP2, TMEM123, RAB27A, GRK2, CKS1B, KIF2A, SSH2, FGR, RTRAF, TMEM176B, COMMD3, LSM4, UBC, MAP4K4, HSH2D, APPL1, APLP2, AKAP13, ARPC1B, THRAP3, PRKDC, DIAPH1, MYO1G, FGD4, SPART, PHB2, DDIT4, ENOSF1, IMPDH2, SINHCAF, ANKRD13D, RPL12, OSCAR, RNASE2, FSCN1, SET, NFIX, QPRT, RPS19, SYK, SKP1, CCT3, CTSC, NCOA4, NUCB2, IQGAP1, ETV6, HOXB4, ATP2C1, RBM3, HNRNPAB, S100A8, KTN1, CDCA7L, RPS28, VASP, GCC2, TNFSF13B, GNA15, SELENOP, GNAI2, STRBP, HERPUD1, TXNL1, GRB2, PTMA, SUMO2, TSC22D1, RPL36, MPO, HSPB1, RPL7A, BCL2, ST13, SMYD3, HLA-F, ZNF106, RIF1, PRKACB, PPP1R14B, NOP58, NAMPT, LYST, TGOLN2, VPS51, TTC3, TAF7, MIF, GNAS, LST1, BCL2A1, GGA1, PLEK, RCN1, LMAN1, SOAT1, AAK1, AHNAK, ARL4A, RASSF2, TM7SF3, FBP1, TCEAL8, LAMTOR4, TIMP2, RPS6, SH3KBP1, LGALS1, ITGA4, TRMT10C, HOMER3, TCIRG1, CACNA2D4, IFNGR2, CCT6A, GLRX5, S100A10, MEIS1, STOML2, ACTB, MPG, CD59, MRPL57, PPT1, APEX1, GLIPR2, PECAM1, ABCE1, TUBA1C, RAB31, ITGAM, TYROBP, TSPO, MSRB3, PLXDC2, NAIP, PDXK, NFKBIZ, TOMM40, ZNRF1, SELPLG, RPS24, ELANE, LILRB3, COMMD7, PRDX2, RPL26, OCIAD1, PTK2B, PLPPR3, LILRB2, CSF3R, CD86, FABP5, CASP1, U2SURP, IL2RG, PFDN5, CXCR4, LAMP1, CD96, HVCN1, HLA-B, ZFP36, POU2F2, NDUFB1, IRF8, CLEC2B, FGFR1OP2, SPINK2, OLA1, PICALM, CSTB, SERPINB1, ADAM8, PSIP1, CD164, RPL18, HLA-DRB5, LYN, NUDC, RPL30, TMSB4X, IFNGR1, FUBP1, NIT2, CNST, ZNF326, ARAP1, VDAC1, TXNIP, RPS14, TCEAL3, NASP, SMC3, TPM4, OGFRL1, SLA, CYBB, ATG3, MAP7D3, EIF3L, SNX27, PGD, BAHCC1, HNRNPA1, PA2G4, MCM7, EVL, SAMHD1, KLF6, HCLS1, RPL31, IFI30, CEBPD, RAC1, CHP1, RPL23A, HIF1A, FOS, RPL37, SLC25A3, NBEAL2, XRCC5, RPL21, CLNS1A, MCL1, IRS2, SLCO3A1, HPRT1, RPS26, IFT57, HSPE1, HOXA6, TNFSF10, FYB1, REXO2, ETS2, FMNL1, CPA3, ATF7IP2, GADD45B, CDK4, CTSB, LCP1, PIK3R1, RPL9, ZNF22, CCDC69, SMARCB1, RPL10A, RPS7, TIMP1, RCN2, MRPL3, MPEG1, BASP1, HSP90AB1, ARHGAP22, CPSF6, CKS2, SLC25A5, EIF5A, HACD3, PCBP1, PLAGL1, HLA-DRA, LAPTM5, GNL3, REST, CFAP36, NFE2, DEK, PPHLN1, TPGS2, OSBPL8, PSAP, NDUFV2, SNRPE, EPRS1, GTF3C6, LAGE3, CFLAR, ADA2, HMGB3, ILF3, PSMG1, HMGN1, PFN1, MYL6B, TREM1, AGTPBP1, PRSS21, MTF2, CLEC7A, USP1, RSL1D1, CD68, PRPF40A, C11orf58, GATA2, CAPN2, TFRC, CCNB1IP1, HIPK3, TKT, ANKRD36C, S100A11, IL17RA, CD82, SNRPB, JOSD2, IL13RA1, SAMSN1, IGF2BP2, HEXB, BCL11A, CD44, POLR2L, RPL18A, SLC39A10, MRPL1, LY86, PTPN7, VMP1, MGAT1, ILF2, SLC16A3, POLE4, ARPC4, HCK, QSOX1, RBBP7, RPS27, S100A9, NADK, DOCK10, UNC93B1, ATP5F1E, CDC50A, OSTF1, GLIPR1, ZDHHC20, NREP, NAGK, CYRIB, AMD1, LRBA, TIMM13, FADS1, METTL9, ARPC5, AREG, HHEX, ATP5F1B, SIRPA, LTB4R, GRN, IGF2R, FRAT2, SERPINA1, SPN, CD53, CCT2, RPS18, HOXA5, SPG21, CCND2, EIF3M, CD36, C19orf38, ATP6V0B, LRPAP1, EIF3E, NAP1L4, CD300E, ANKRD44, CIRBP, ATP6V0E1, PRSS57, ADA, GNB2, CCNG1, SMIM24, SCCPDH, PNISR, MSRB1, CMIP, NIFK, METAP2, PLBD1, RXRA, JAML, HLA-DRB1, EVI2A, ARHGAP30, SLC40A1, DPYD, MAT2A, RPS29, DUT, DCAF13, OFD1, EIF3B, ADD3, ODC1, IARS1, IFITM3, FUS, REEP5, PHB1, CD300LF, PDCD6, ADGRG1, CCNI, NCF1, AP1S2, KAT6B, KRR1, HSP90AA1, MAP1A, WARS1, CST3, NOL7, ACYP1, FKBP15, CAPG, CD14, FAM107B, TYMS, PKM, STAB1, ARGLU1, UQCR11, CEBPZ, CCT4, H4C3, HSPA8, RBMS1, PRDX1, RPLP0, STX11, S100A6, CFP, ST8SIA4, PTAFR, JUNB, PFKP, DNAJC19, GRINA, ATP11A
Column: 41467_2023_36969_MOESM6_ESM.xlsx-NPM1_cl4_res_0_6-gene
Caption: To investigate intra-tumor heterogeneity, we merged all 4**2**  Supplementary Data 2

Genes (500): H1-5, IGFBP2, CPXM1, FTH1, RAN, MAP7, LAMTOR2, CD69, B2M, GNA15, NASP, ERGIC1, AMD1, IQGAP1, PLD4, HSP90B1, BNIP3L, BRI3BP, HMGN1, VCAN, LAPTM4A, PYCARD, KRT18, MBP, DNMT1, LRPAP1, CTSW, PNN, METTL9, CARHSP1, HELLS, ISOC2, IRF8, SNRPD3, SNRPG, ANXA5, EFHD2, SUB1, EMB, RACK1, PRELID1, CTSB, CST3, TUBB, MZT2B, ADA2, MBOAT7, COX5A, CSTA, H2AZ2, ZNF503, CCNL1, CLSPN, NUCLEOLIN, MSI2, BEX4, LYST, BLOC1S1, S100A6, RUNX1, MT-ND4L, TMSB10, ATP6V1G1, CCND2, CUX1, ENO1, GUCY1A1, HNRNPA3, NAA38, CHCHD10, DEK, ARL2, BIRC5, LAMTOR1, EIF2S2, HNRNPD, NSD2, ACAT1, SERF2, SDF2L1, RANBP1, POLR1F, CTSG, UHRF1, LGALS1, JUN, ANGPT1, EMILIN2, COX4I1, DAP, HMGN2, LGALS3BP, HLA-E, HLA-A, AKR7A2, GCC2, PRKAR2B, ITGB2, ITM2A, CNIH4, PPIB, TASL, RNASE2, RSRP1, SERPINB1, ARGLU1, CENPX, CHML, IGSF6, SERPINB8, EBPL, FABP5, TSTD1, MPEG1, SMIM24, RNF125, CD63, GPR183, UQCRQ, PNRC1, CNST, SOX4, PMAIP1, CALM1, RPLP2, VAV3, CD99, FGFR1OP2, SLC75A1, ATAD2, MCM5, TPI1, S100Z, PTTG1, COX6C, LY6E, AK2, LY86, SAMHD1, SPCS3, CYTL1, AIF1, HMGB1, NUCKS1, P4HB, YPEL5, SEPTIN6, ACTB, PDIA3, SPINK2, PSAP, ADGRE5, PIK3R1, SINHCAF, EVA1B, HSD17B11, CDK6, STAT3, NREP, VAMP8, HEXB, TUBA1B, PDIA6, TAOK3, ZBTB20, S1PR4, CXCR4, PTAFR, PSME2, CCNI, CCDC85B, CENPF, CD180, NOP53, MKI67, FAM107B, SYNCRIP, CD52, NCF2, PLD3, TPM4, ARHGAP45, TSC22D1, DIAPH1, OCIAD2, LYL1, ARID1B, TUBA4A, TUBA1A, SORL1, CD47, ZFR, TKT, GATA2, POMP, DDX39A, SSR4, CEBPD, SLC40A1, LYZ, RAP1B, H3-3B, RNPEP, CD96, ATG3, IFITM2, BTF3, CAPG, LILRB4, MICOS10, IGLL1, PHPT1, SKP1, LPCAT2, IFITM3, CTSZ, LSM5, SVIL, PCNA, GYPC, MBNL1, PLAGL1, TBXAS1, MGST1, H2AJ, SPN, IL17RA, GADD45A, HNRNPM, CRBN, KDM5B, RPS4Y1, PSMA7, ATP5MF, DDX17, CTSS, ZNF106, XBP1, TM7SF3, ANXA2, BEX3, TMED10, TK1, CFL1, CCL23, ALOX5AP, HNRNPU, BASP1, LCP1, RPL35A, NRIP1, ORAI1, APLP2, UBA52, SRSF5, SNRNP25, ARHGDIA, NUP210, HMGB2, DNAJB6, CORO1A, MS4A6A, ATP6V0B, TAF1D, ARHGAP22, GGA2, SELL, MAPKAPK2, STK17B, ARL6IP5, RFLNB, NICOL1, PCMTD1, SF1, YPEL3, PAK1, DCXR, EMID1, MICAL1, H2BC21, CRYBG1, IGFBP7, MYH9, ACTR2, ITPR2, JUND, ATF7IP2, DDT, N4BP2L2, UNC93B1, AAK1, BCL11A, LMNB1, SSBP2, MRPL12, ADA, BRCA2, NFE2, BIN2, IRF1, ATP5MJ, GAPDH, MT1X, MT1F, CD164, PARVG, YBX3, PKM, SIVA1, TFDP2, IL13RA1, EGFL7, SURF4, YBX1, TFPI, BTG2, GSTP1, DOCK10, HSPA1A, SLC38A1, MPO, IFI27L2, ATP2C1, TMSB4X, SMC1A, SPNS3, ZNF22, IL18, TYMS, PTMA, CITED4, H2AC6, ATP5ME, MCM3, TMEM167A, LITAF, NACA, AURKAIP1, CIRBP, TCEAL4, KLF2, CYBA, MNDA, KCNE5, COX7B, ZNRF1, MRPS34, CAMLG, GRN, CDC42EP3, C1QBP, PLAC8, TNFSF13B, RAB8A, CCL5, SRM, SCPEP1, SH3KBP1, ASRGL1, RAB27A, PCLAF, TSPO, NAMPT, RNH1, NRGN, RAB13, HNRNPAB, KLF3, HINT1, NKG7, PNISR, ANAPC11, RNASE6, OAZ1, CD37, FLNA, ZEB2, SH3BGRL3, SEC61B, HSPA5, COX8A, RPS27L, ARPC5, MLC1, RUNX2, LEPROT, ERP29, AFF3, SARAF, TCF4, TAF7, CPA3, SLC39A3, ITM2B, POLE4, LIMD2, SRGN, PGAM1, PBXIP1, CMBL, PPIA, H2AZ1, DUSP1, MT2A, ANP32E, AP2S1, HHEX, PPDPF, KIAA0930, MRC1, FOXP1, CTSH, PRDX3, S100A10, ARPC4, NDUFS6, NDUFA2, ADGRG1, NDUFB9, MCM6, RABAC1, AGTRAP, S100A4, RPS27, LYRM1, CXXC5, ICAM3, LUC7L3, AKR1C3, EIF4G1, SYTL1, EIF1, TOP2A, FBP1, IER2, TMPO, LRRC8C, PDLIM1, EIF5A, MZB1, GRK2, FUT4, ADISSP, CCDC167, HLA-DRB1, EIF4A2, UQCRH, PRSS57, CLEC11A, MCM4, ADGRE2, METTL26, MRPL33, TXNIP, MYDGF, MEF2D, PPM1G, CD82, PFN1, QPRT, NCF1, RSL24D1, ZFP36L2, RPL34, UQCC2, NABP1, RSL1D1, DDAH2, QSOX1, SELENOP, DNAJC1, GLUL, TTC3, CALM3, MRPL41, PGP, CASP4, RNASEH2C, MDM2, DBI, FOSL2, KLF6, AZU1, ORAI3, EIF1B, TSC22D3, TALDO1, EIF3E, KIF22, IDS, HLA-DRA, SMC4, TESC, NFKBIA, SLC44A1, ANXA1, MYL6, ACAP1, SAT1, PRAM1
Column: 41467_2023_36969_MOESM6_ESM.xlsx-NPM1_cl5_res_0_6-gene
Caption: To investigate intra-tumor heterogeneity, we merged all 4**2**  Supplementary Data 2

Genes (450): NME1, CORO1A, RPLP0, FMNL1, HSPD1, TUBB, PDLIM2, PSMB9, NAGK, CD74, CST3, MT-CYB, RPL3, ADGRG1, APLP2, RUNX1, LSP1, APOBR, HINT1, POU2F2, RPS18, MPO, PCNA, IQGAP1, HLA-DPB1, GNA15, MOB1B, MEF2C, DNAJC1, ANXA2, HLA-DRB1, RNASE6, AHNAK, TYMS, RNASE2, LDHB, RNH1, PYCARD, GNAS, EBPL, PRDX1, PRSS57, PLD4, ZFP36L2, SLC8A1, ACTR3, ENO1, RBPJ, TCOF1, PLPPR3, YBX3, GATA2, CFL1, ARF5, CKS1B, CARD16, RAB37, CALM1, ACTB, STK4, IMPDH2, CD4, TASL, PRMT2IP, H1-2, ARPC3, MGST1, KYNU, DOK2, IGFBP2, PLCB1, XBP1, FLT3, GSTP1, ANKRD44, ZNRF1, SAMHD1, BRK1, PTEN, EGFL7, PRMT2, LY6E, TCEAL4, CD36, LITAF, LYL1, RUNX2, DBI, ANKRD28, JAK2, ZNF22, OGFRL1, S100B, STX7, HOMER3, MYB, CSTB, BASP1, ARPC1B, HLA-DQA1, MPP1, TMSB4X, OAZ1, PREX1, CCL5, PTPN1, MT-ND2, CTSH, PCLAF, GSN, LBR, TLN1, PAICS, SPI1, MED13L, ZFP36, CX3CR1, DST, PLEKHO1, EEF1B2, SCCPDH, MNDA, DNAJC4, CREG1, JAML, ACY3, GUCY1A1, RPL12, CLN8, ERP29, CAP1, CLEC11A, TALDO1, GRN, ARID1B, RAB13, TACC1, NOP56, FCER1G, PDE7A, HLA-DQB1, RSL1D1, ELOVL5, SMAP2, SP110, CMBL, CKLF, TYROBP, EVI2B, CD37, RELT, FCER1A, ERCC1, PRCP, BANK1, H4C3, CPVL, CYTH4, EEF2, UCP2, ITGB7, MSI2, AP1S2, RGS10, FKBP4, SNRPD1, COMT, CPXM1, TRIM38, RPS6, CAPN2, CDC42, BLOC1S1, MYL12A, HDAC9, ATG3, RUNX3, SMDT1, CNPY3, BLNK, LGALS1, RANBP1, TMEM205, SELENOP, FABP5, SMC4, ITGAL, STING1, RASSF4, LPGAT1, LST1, HLA-DRB5, SPINK2, CYBA, H2AZ1, CNST, PYGL, ADAM28, RPL39, BID, S100A4, PRSS21, JUNB, SH3KBP1, SMIM24, RNASET2, APAF1, HLA-B, RPL22L1, CD69, TM7SF3, CFD, GYPC, CD86, IER5, RAN, LYZ, TRAF3IP3, MAP3K8, ALDH2, CEBPA, MCM7, TMEM131, SYNGR2, ANGPT1, GPR183, RAB11FIP1, GABARAPL2, PFN1, UNC119, LCP2, PLP2, STK17B, ITGB2, CAPG, ARPC4, PIK3AP1, MIF, HSP90AB1, ACAA1, SMIM3, PGD, CELF2, CD81, PLAUR, RPS17, MSRB3, HNRNPAB, DKC1, CCND2, ARPC2, SNX3, LMNA, KCTD12, ZYX, SH2B3, HCLS1, HHEX, ERBIN, TKT, TMSB10, NKG7, LAT2, MT-ND4L, SERPINB1, UVRAG, CCDC107, PA2G4, CYSLTR1, BTG2, GLUL, EZR, TMPO, IGLL1, RIPOR2, LY86, MEF2A, EVL, CDKN2D, ENTPD1, ORAI1, PSTPIP2, MARCHF1, PTPRE, CPA3, REL, PAK1, BEX3, HMGB2, NOP53, SPECC1, AHR, HLA-DMA, OSTF1, DAPP1, S100A11, AFF3, NCF2, ARL4A, NUCB2, ARHGAP30, CAT, PTAFR, S100A10, B2M, DMXL2, HLA-DMB, HLA-DPA1, STMN1, CD53, ZNF385A, ERLIN1, FAM107B, ITGAX, FNDC3B, ARF6, C12orf75, PGLS, ACTG1, MRPL57, NFIL3, VASP, DUSP1, SELL, ITM2A, TXNIP, PTPRC, CYTL1, NCF1, CLU, DOCK10, NREP, NCOA3, DPYSL2, MYL6, ANAPC16, CTSG, CFP, DARS1, UNC93B1, NPM1, GPSM3, ADAM8, SH3BGRL3, IFITM3, CD99, ITM2C, TFPI, JUN, LTB, ARPC5, QPRT, AOAH, CKS2, NFE2, NCOA4, CHLSN, H1-3, IKZF1, CITED2, MT-ND3, MPEG1, CALM2, KLF2, GDI2, SARAF, ELANE, ACTR2, GAPT, RASSF5, TENT5A, AIF1, CYLD, IRF8, DDIT4, AZU1, C1orf162, VOPP1, POLR1F, EVI2A, SCPEP1, HLA-DRA, TFDP2, FTH1, PARVG, TNNI2, CYRIB, SLC38A1, OSBPL8, IL13RA1, YWHAZ, CDC42SE1, PSAP, GAPDH, COTL1, PHACTR1, CNN2, FYB1, ATP5F1E, NFKB1, LCP1, JMJD1C, FAM89B, RPL36A, HLA-C, CTSD, FGL2, UBC, TESC, CDK6, PRELID1, MALT1, PRDX6, WDFY2, DUT, PKIB, HERPUD1, PIP4K2A, RPS6KA3, CALR, AKNA, TSC22D1, AREG, TFEC, ID2, RFLNB, SCIMP, KIAA0930, HIP1, RAP1A, CIITA, ARF3, ASAH1, DCK, SORL1, LGALS2, SLC39A3, DEGS1, CTSZ, MS4A6A, SPN, IL18, METRNL, ZNF652, NASP, TUBB4B, CD82, FXYD5, IGSF6, EFHD2
Column: 41467_2023_36969_MOESM6_ESM.xlsx-NPM1_cl6_res_0_6-gene
Caption: To investigate intra-tumor heterogeneity, we merged all 4**2**  Supplementary Data 2

Genes (255): HBD, CCNI, DNAJC1, LXN, GSTP1, EIF3K, PPA1, SEPTIN6, CTSC, IGFBP7, MGST3, RPL7A, HSD17B11, TPT1, SMIM3, MCL1, LSP1, PLIN2, KLF1, SLC66A2, CNRIP1, PSMB8, VIM, AKAP13, ARPC3, ITM2A, HBS1L, PDCD4, NMNAT3, LAT2, ATP5F1E, CD74, PNRC1, ARL6IP5, TPM4, SMYD3, SLC40A1, CTSS, GMFG, PECAM1, STMN1, ANK1, LDHB, CRIP1, UROS, MYL12B, HBB, HLA-B, PYCARD, CD164, NACA, RPL15, CFP, GATA1, CNBP, AKR1A1, ZMYND8, BST2, PKIG, PSME2, FHL2, PLP2, MAPKAPK3, CD99, ARPC1B, DDX3Y, LYN, LGALS1, TPM3, CD63, IGFBP2, HMBS, ACTG1, ADA, HBQ1, GSTM3, RAB8A, MT-ND3, BIN2, HPS4, TALDO1, APBB1IP, RNASET2, CLIC1, B2M, TWF2, FABP5, CLU, SOS1, TFR2, CORO1A, ORAI1, SELENOP, NAP1L1, MT-CO3, EAF2, MPG, BRI3, RABAC1, HLA-DMA, IFITM3, REXO2, HBA1, MGST1, RILPL2, RHAG, ANGPT1, GNA15, TUBA1A, PTPRC, ITM2C, MBOAT2, EVA1B, HLA-E, PRDX1, GNAI2, CLEC2B, H3-3A, MINPP1, HBA2, PHF6, LST1, HLA-DRA, EIF1AY, SMIM1, H2AZ1, SYTL1, COMT, SAMHD1, HINT1, RPLP2, SPINK2, EIF3G, AREG, SYPL1, CAP1, GFI1B, LITAF, TPM1, HLA-DPA1, HLA-DRB1, RPL39, RHOA, SPNS3, ALDH1A1, PARP1, CCNB1IP1, GPSM3, LCP1, KCNH2, HLA-DPB1, CA2, ENO1, TAGLN2, APPL1, SLC25A37, BLVRB, MACROH2A1, EIF3E, DEK, SELL, LAPTM4A, HLA-A, RPL10A, AP1S2, CTSW, LEPR, ANXA1, RPL36A, IQGAP2, PRKAR2B, TUBA1B, HES6, CXXC5, S100A6, RPL23, BTF3, TMA7, NUCB2, ITGB2, DBI, SMIM24, RPL38, ICAM3, TFRC, EGFL7, CD36, COTL1, PRDX5, GLIPR1, ZNF22, POLR1F, LPCAT2, CA1, HSPA8, PRSS57, SLC12A6, PKM, ZFP36L2, RPS4X, RGS19, CALR, SARAF, EEF1B2, MYL12A, LDHA, CD33, PGLS, RPS26, SERPINB1, IFI16, ABHD5, SPTA1, SNX2, LTBP1, AHSP, LY6E, IL18, HLA-DQB1, CPVL, DDIT4, HLA-C, RTN4, CKLF, RAC2, ARPC2, GYPC, MSN, IGLL1, CASP4, NFKBIA, UBAC1, CASP3, MPP1, SRGN, LRRC75A, S100A11, IFI27, XBP1, ITM2B, RACK1, QPRT, BMP2K, SRSF5, PSMB9, GUCY1A1, CPA3, PRDX2, PDZD8, PDLIM1, SMC4, AIF1, MTPN, APOC1, ADD2
Column: 41467_2023_36969_MOESM6_ESM.xlsx-NPM1_cl7_res_0_6-gene
Caption: To investigate intra-tumor heterogeneity, we merged all 4**2**  Supplementary Data 2

Genes (1227): CAP1, ETHE1, ARPC5, STX12, NONO, S100A11, HK3, UBXN1, S100A6, IGFBP7, SAMSN1, EIF1AX, NASP, EWSR1, CD36, RBX1, NHP2, SP110, CFP, CNPY3, KCTD12, ZCRB1, CD164, SH3BP1, IL10RA, CALM1, TAF1D, CFAP36, RSL24D1, NCF1, JDP2, SSH2, SEC14L1, MLEC, LYN, MAFB, PEBP1, RPL36, MANF, ATP8B4, PHB2, TET2, TREM1, CSK, EIF3L, ATG3, CTSW, ARRB2, CDC42, MT-CYB, ITGB2, EVA1B, HSP90B1, EPB41L3, ERLIN1, PTP4A2, MS4A6A, MYOF, YBX1, ATP6V0E1, NUP214, OSTF1, SLC39A10, TRIM24, SRGAP2, TNFAIP2, RAB13, PCNA, LY6E, RANBP1, SATB1, JPT1, ADA2, RPLP2, GLIPR2, DDX3Y, XBP1, SRSF2, JUNB, TNFRSF14, ZNF431, TYMP, ZBTB7A, LGALS3BP, TOMM7, GRB2, FOSB, RPS6, FABP5, CD302, SNX10, PGLS, SLCO3A1, RPS7, UNC119, CCR1, RB1, BEX3, HLA-DRB1, ATP5MC1, TMBIM6, PDE7A, WARS1, ZRANB2, LY96, SLC2A6, CASP2, ZFP36, MYO1G, GSN, ADAP2, TKT, PPP1CA, STMN1, IER5, HERC2, PLAAT4, LTA4H, SP100, EIF4E2, UCP2, IMPDH1, HLA-DPB1, SYTL1, UXT, HTATSF1, CD74, GRN, MRPL57, TNFRSF1B, MGST1, IGSF6, RAB8B, CDCA7L, CD4, PPHLN1, TGOLN2, ANGPT1, ETV6, MCM3, TRA2B, MLC1, MIF, GMFG, ATM, HK1, RPL14, FKBP3, RPS15, RPL22, MTPN, SRSF11, LILRA1, M6PR, PLEKHO1, AHNAK, BEX4, RHOA, ACTB, PAK1, CYRIB, RPS28, HOXB3, SCCPDH, MAP3K1, CYTH1, MSRB3, AMD1, CYTL1, PRELID1, ASAH1, PTRHD1, HSD17B12, CEBPA, RPS2, SPINK2, EMB, IFITM2, FDFT1, MZB1, SPI1, GIMAP1, HOXA5, CITED4, ABCE1, SELL, APPL1, ASAP1, RBIS, ORAI1, LRP1, SKAP2, RTRAF, HLA-F, SNX2, RESF1, DMXL2, IFNGR2, MYD88, HDGF, ELANE, PRKDC, FBP1, IL18, DAZAP2, GAS7, CDKN1C, USP3, APOBEC3A, TCEAL8, ELMO1, GRK2, SERTAD2, MPST, ALCAM, TRIM28, CD93, HNRNPC, MT-ND5, BBLN, PIK3AP1, RPL9, MARCO, PLPPR3, HSP90AB1, SPTBN1, DRAM2, SMAP2, LILRA2, KDM5B, RNF144B, CARD16, GIMAP4, POLD2, MEGF9, SMIM14, HLA-B, COMT, TSPAN14, FGFR1OP2, TRIM22, PHF19, UQCRH, HLA-DQA1, H1-3, PCBP2, SERPINA1, DNAJC2, PDLIM1, MACROH2A1, FGR, AOAH, RPL19, PIK3R1, PFDN5, CALR, CPVL, BLOC1S1, STAT6, ADGRG1, FBXL5, HIP1, MYL12B, MEIS1, DOCK8, S100A10, DCTPP1, CDC42EP3, DIAPH1, FLT3, MIDN, STX11, DARS1, CBL, TXN, HLA-C, RPL10, KLF2, SREK1, SELENOK, ACAP1, TRIM38, PLP2, HMGB2, CD300A, RAB37, TADA3, AK3, BID, DUSP10, IFI16, WSB1, AKAP13, NUMB, UTRN, SH3BGRL3, RPS14, PTPRC, REL, MT-ND4L, DNAJC1, PHB1, GATA2, RCN1, ENO1, TTC3, STING1, RASSF2, PTPRE, SMIM24, LYRM1, PRSS57, LPIN1, ATP11A, TARS1, GPSM3, EXOC6, EIF3J, PHF14, WASHC4, RNF141, RARA, GAA, PAK2, CERT1, MPEG1, TMEM170B, METRNL, CD99, CTSG, ATP5IF1, NADK, GAMT, SCPEP1, MT-ND3, TUBB4B, LST1, OGFRL1, CDKN1A, ARHGDIB, MSI2, SMARCC1, TEX30, TAGLN2, PTMA, CTSD, IFI6, ATP5F1A, NOTCH2, CCND2, CIMAP1B, AK2, CX3CR1, ACTN1, AP1S2, LMO2, AP2A1, MARCHF1, SYNGR2, RPS29, CEBPB, DUSP1, ITGA4, EMP3, RABGAP1L, CPSF6, ANXA5, ZNRF1, OFD1, DUSP6, C5AR1, HOXB2, RPL21, MTSS1, FYN, DAPP1, TM7SF3, ZNF326, RPS18, ACSL1, CTSZ, FLNA, NDUFAF8, RBM3, PRMT1, TUT4, GABARAP, RPL39, UBB, WDR11, RPS10, SET, RPL37A, RUNX1, EEF1B2, FTH1, ANKRD28, ALOX5AP, PSMB9, USP48, ARMH1, PGK1, RAB31, BIN2, CYBB, NFIX, RPL15, HSPB1, MYO1F, NAMPT, HIF1A, CD300E, ADISSP, RPL32, MYO9B, MAP7D3, VCAN, SH3BGRL, IL2RG, GCSH, DDX5, GYPC, KRT18, CLIP1, ANXA2, OGT, ARHGAP26, HLA-DRB5, TLN1, ARRB1, EGFL7, G3BP1, ITM2A, RAB34, CCNB1IP1, CD96, CD69, PLSCR1, HVCN1, PFN1, RHOQ, PROK2, ZNF706, DEDD2, FCGR2A, RPL7A, CEBPD, ADGRE1, PLAGL2, MNDA, OAZ2, ATP6V0D1, PCM1, CCT4, HSPD1, CD52, RPSA, APEX1, RNF213, TALDO1, ITGAX, HMGB1, ATF4, PLAUR, BCR, MPO, KHDRBS1, BAHCC1, CAPZB, ESD, SNX6, CCT2, LRRFIP1, SCIMP, RHOC, PCLAF, LSM5, RPL27A, HSPE1, RPL6, TCEAL4, NAGA, RPS12, GUK1, SINHCAF, HRH2, RPL3, SLC31A2, ARHGAP22, TFDP2, IFITM3, PARP1, STX10, ARPC4, ARAP1, CTSH, RPL18, ITGAE, TIMP1, LSM2, PICALM, RALB, KYNU, SPART, SLC11A1, YWHAQ, ITGB1, FKBP15, DPYD, DRAP1, EMID1, CYRIA, TIMP2, QKI, MSN, GTF2I, LAPTM5, H1-10, IQGAP1, LILRB1, FAM89B, HHEX, SH3BP2, PCGF5, RPL24, PTPRJ, BACH1, CCPG1, REEP5, IL3RA, FBL, SULF2, THEMIS2, CALM2, CMBL, CORO1B, LAP3, COMMD3, CHST15, CTBS, ATP6V0B, MBOAT7, SULT1A1, SAMHD1, GAPDH, MS4A7, SNRPD2, MXD1, GNAI3, ACP1, FCER1G, UBE2D1, PLK3, POLE4, CLU, SNRPE, RNH1, IFNAR1, CLEC12A, PKN1, CYTIP, PTPN7, VMP1, RNF166, MBD2, HSBP1, RPL11, TSPO, SSB, RPL23A, STOML2, UBE2R2, CBX5, NPM3, HMOX1, TUBB, ENOSF1, PAG1, VDAC3, CITED2, CDK4, RAN, PRKACB, SNRPF, IRAK3, LIMD2, CCNG1, CKS2, MYL12A, ACTR3, GCH1, QPRT, SUB1, HLA-DMB, CSTA, FMNL1, METAP2, LAMTOR4, CALM3, CAPZA1, HNRNPAB, RIPOR2, SLC25A29, LACTB, RPLP1, TIMM13, MPG, GGCT, IRF2BP2, BTG1, FCN1, HINT1, ARID1B, RGS2, HNMT, TTYH3, NBEAL2, DDIT4, TPM4, NCF2, PSME2, RBM25, TBC1D1, ANKRD13D, POLR1F, SLC38A2, MYB, CNPY2, ARHGAP45, PRDX6, PRKCB, CD48, HSPA5, FAH, HNRNPA0, NPM1, PTPN6, ZEB2, KDM1B, SNRPA, MRPL12, TCEAL3, MTHFD2L, RPS4Y1, CCDC14, CIRBP, RPL41, BRI3, C9orf72, SOX4, BTF3, EEF2, ACYP1, AFF1, RNF149, PABPN1, RASSF4, HSPA8, CAT, ID2, GIMAP7, IMPDH2, DKC1, PFKP, VAMP3, SEPTIN6, TLR2, MGAT1, FAM50A, POU2F2, LAT2, RNF125, LTC4S, LARS1, EIF1, MPC2, MOB1A, CASP1, EIF5A, EVI2B, SMIM3, CHST12, ANXA1, ABI3, RPL29, VASP, ZFP36L1, TMPO, PSMB8, ESYT2, TOP2B, RELT, ATP5MC2, HLA-DQB1, ZNF385A, JUN, RPS15A, CSTB, PRKAR1A, RXRA, FADS1, CD55, HOXA9, FGD2, YDJC, HLA-DRA, H3-3B, KLF3, TMEM167A, GMDS, CBX3, SELENOP, ST3GAL4, HCK, IQSEC1, SMC3, IFI35, NENF, PA2G4, HSP90AA1, PTAFR, TNFSF10, HAGH, ANP32B, CD68, TNFSF13B, CMTM6, CD44, ITGAM, MPHOSPH9, RGS19, SERF2, PRKAG2, AKR1C3, CTSL, TUT7, MCUB, LY86, PLXNB2, PSAP, LYZ, CHD4, LCP1, SVIP, PLAGL1, ADAM10, NUDT16, PCMT1, BLVRA, RAP2B, NFKBIZ, C3AR1, NUCLEOLIN, PSMA1, BST1, TSPAN3, LGALS2, CYTH4, RNF130, RPS27A, CAMK1, TGFB1, HERPUD1, ZFAND5, JAML, RPL35, KIAA0930, ALOX5, NUDT1, ADGRE2, CD83, SEPTIN11, YWHAE, NFE2, RPS17, LMAN1, HLA-A, EHBP1L1, SNRPD1, REPIN1, CST3, SELPLG, ARL6IP5, TMSB4X, SRSF10, PRKACA, CFD, GNG5, KIF20B, PRSS21, AREG, NFKBIA, AKIRIN2, WNK1, FAM117A, SLC25A36, NR4A1, IFNGR1, SLC16A3, DUT, RPL34, SLA, PIM1, NME1, DENND3, RPS3, CUTA, LDHB, PNISR, IGF2R, DBNL, UBC, B2M, YWHAB, NRGN, HNRNPU, MT-ND4, TSTD1, HLA-E, PRMT2IP, GNA15, HCLS1, OAS1, MAP3K3, ZFP36L2, GNB2, BCL2, PBX3, SEPTIN9, RNASEH2C, SIGLEC10, CTSS, NCF4, CTSB, DNAJB6, GNAI2, MYH9, LYST, OCIAD2, CLEC11A, ATF7IP2, ATXN7L3B, MRPL33, MCM7, MYL6, RPL38, CFLAR, S100A4, RPL5, ARPC1B, UPP1, KRTCAP2, GNS, TCF4, EFHD2, BZW2, AGFG1, RCN2, UNC93B1, SMCO4, MARCKS, PPM1F, IRF2, RNPEP, MZT2A, CCDC69, RPS13, BTG2, DOCK5, RPL12, PAICS, LSP1, P2RY13, FCGR1A, TYMS, GLRX, AIF1, GUCY1A1, DNAJC9, ATP5F1E, PPT1, ATAD2, C1QA, EVI5, ERP44, UPF3A, CFL1, HPRT1, BCL2A1, EVL, GRK3, SDCBP, SECTM1, ILF2, NAAA, TUBA1A, SAT1, TMBIM4, ZNF428, PLXDC2, MT2A, CPA3, ITGAL, RPL13A, SPNS3, NOP56, ANKRD36C, RPL22L1, TAF7, SEC11A, MAP7, ATP1A1, NIT2, DOK2, CD14, FGD4, TUBA1B, MAN1A2, CDK6, H3-3A, SPINT2, ATP2A3, RSL1D1, SPN, KRR1, MVP, ATP2C1, TBXAS1, CD37, PFDN4, HDAC2, RBBP4, MX2, NUDT5, SKIL, ACAP2, PILRA, IGFBP2, RPL36A, ANKRD44, SNAP23, ST13, STX7, CAPN2, TMEM154, IL1RAP, SYPL1, PLEC, LILRA5, RPS21, ISG15, FTL, RPS23, UBXN11, TXNIP, STK10, PPIA, PREX1, RRAS, ARL6IP1, GPR65, LMNB1, SFPQ, ATIC, RPL37, NOP53, WASF2, CDA, ICAM3, NUCKS1, RPL10A, TRIM8, LGALS3, EIF3E, RPS8, C1orf162, RNASE2, RPL7, SMIM26, JAK1, CLTB, SYNGR1, EIF3B, COTL1, TUBA1C, ACTG1, RPS5, HMGN2, HOXA7, LRRC25, FKBP1A, DDX17, FPR1, MYL6B, CXCL16, OSCAR, PRDX2, RNASEH2B, EIF3M, RPL31, RASSF5, RPS11, LSM7, GCA, IGLL1, ARPC2, SERPINB1, RPL26, H1-2, TAF10, ERBIN, TYROBP, ATP1B3, RPL17, JAK2, CD86, RPS3A, SLC7A7, LUC7L3, STXBP2, CDKN2D, RAB10, LILRB3, ZBTB44, SLC8A1, CXXC5, HNRNPD, IGF2BP2, ILF3, ARPC3, LFNG, HIPK3, CAPZA2, HNRNPA1, ZNF106, HMGN1, CDC42SE1, TPT1, RNF220, WAS, FCGRT, SSBP2, DOCK2, HLA-DPA1, ADCY7, FYB1, RFLNB, CREG1, CNST, RPS25, TPM3, SRPK1, CSGALNACT2, HOXA6, COMMD7, NOB1, CD82, ASPH, ATP6AP2, TMSB10, ARHGAP30, CLEC7A, ARGLU1, ITPR2, PNN, NAP1L4, IFI30, NPC2, LSM10, GTF3A, TARBP1, CD79B, STAT2, C1QBP, TCF7L2, SSBP1, RAB5C, P4HB, DPEP2, LILRB2, SLC43A2, CORO1A, S100A9, RPS24, TCIRG1, LRRK2, TSC22D1, ETS2, CAST, RPLP0, TRAF3IP3, H2BC21, CLNS1A, SLC24A4, ZNF22, VSIR, GNL3, HOXB4, CYBA, PYCARD, ATP2B1, XAF1, RNPEPL1, RPL35A, H4C3, HOMER3, RIOK3, AZU1, RNASET2, DDAH2, IARS1, DPYSL2, PLEK, SRM, RACK1, EPN1, SLC39A3, NCKAP1L, SMC4, RPS20, RPL4, DYNLT1, S100A8, CD81, GADD45B, ODF2L, GADD45GIP1, GBP2, C19orf38, GPBAR1, RAC1, OSBPL8, RPS26, YPEL2, NINJ1, RNF13, ACAA1, MZT2B, SNX18, MT-ND1, MAP4K4, EBPL, CAPRIN1, RPAP2, RPL28, ITM2B, PTPN18, COMMD6, CPXM1, CD53, APLP2, SAMD9L, RAP1B, HNRNPM, RAP1A, KTN1, NAGK, STK17B, NME4, ARHGEF1, OAZ1, SOD2, OSTC, SERP1, SLC38A1, BCL11A, SETX, BIRC3, ATP6V1B2, FGL2, CHD1L, THOC7, GADD45A, RHOB, RHOG, RNF24, HOXA10, ADAM28, GLTP, AGTRAP, HSH2D, TESC, SNX27, HNRNPH1, KLF4, RNPS1, RPL13, CD300LF, BLVRB, TLR4, H2AZ2, NREP, PECAM1, RPS27, ITM2C, IL17RA, EMILIN2, RBBP6, PPP1R14B, TFPI, NOP58, MAZ, HMGA1, RBMX, FCGR3A, CPPED1, RPS4X, MAT2A, CHCHD10, MAP3K8, LDHA, BCLAF1, OLA1, CNIH4, DOCK10, SRSF3, GOLGA8N, NUCB2, CSF1R, RPL18A, ICAM2, ACTR2, SERBP1, SMYD3, H2AC6, MLF2, LCP2
Column: 41467_2023_36969_MOESM6_ESM.xlsx-NPM1_cl8_res_0_6-gene
Caption: To investigate intra-tumor heterogeneity, we merged all 4**2**  Supplementary Data 2

Genes (454): KIAA0930, CORO1A, LAPTM4B, CTSD, ADGRE5, ARHGAP4, CKLF, FCER1G, FLT3, H3-3B, SMIM1, HOXA6, LSP1, TYMP, GMFG, KDM5B, CD302, SERF2, CD99, S100A11, C1orf162, TPM3, TFEC, BLOC1S1, AKR7A2, RNF24, PPP1R18, CD68, CHCHD10, FADS2, ANXA1, IRF1, CTNNBL1, PSTPIP2, CFL1, LEPROT, MZT2B, ARHGDIB, CYRIB, PDCD4, CSF1, TMSB4X, H2AZ2, DRAP1, COX5A, LST1, CMTM7, GLIPR1, MICOS10, SCPEP1, DBI, ITGB2, ARPC2, ITM2C, CDKN2D, CA2, DPY19L2, MGST3, MPP1, CPVL, AHCYL1, POLR1F, MYO1F, DHRS11, TPM4, TFRC, BST2, SAP30, PIM2, GSTK1, SPNS3, RNF130, MARCKSL1, AP1S2, TAFA2, FCER1A, CITED2, HLA-C, CPA3, XBP1, PECAM1, TIMP2, ANKRD13D, PPIA, STK17A, ATP6V0A2, ZBTB20, CCND2, CCDC69, DAD1, COTL1, EPS15L1, HLA-B, LDHA, ORAI2, MGST2, YARS1, LAT2, PHF6, MT-CO1, PICALM, H2AZ1, GALNT1, PIK3CB, STXBP5, GSTP1, SELL, GSN, GMPR, SLC39A3, CYTIP, GNAQ, ZYX, HBD, CAST, LYST, TIMP1, CEP70, PRKCB, CD74, SMIM24, PARVG, NLK, PPA1, ARHGAP30, RRN3, MED12L, CEBPB, LYZ, MS4A3, EMID1, TAPBP, HINT1, LCP1, GSE1, SOX4, FKBP1A, CXCL8, RAP1B, JUND, DNAJB6, GAPDH, PSMB9, LAT, DNMT1, SOD2, EIF2AK1, EREG, PPP1R12A, PHACTR4, MYC, TESC, CD84, VSIR, FOXC1, GSPT1, LTC4S, ARF6, AMD1, IGFBP2, PKIG, HCST, ABCC4, LITAF, NET1, GRK2, PLCG2, HIGD2A, GLUL, PHTF1, MINPP1, HOXA9, CTSS, LAIR1, H1-10, MYL12A, MBOAT7, PFN1, TXN, ACTB, B2M, TPSAB1, SLC45A3, PLEKHO1, H2BC15, MPC2, CTSC, SLC27A6, EEF1A1, BRI3, HOXA5, SPATS2, FADS1, BLVRB, RPL22L1, TTC27, HOXB5, EFHD2, RHEX, KLF2, HLA-A, TAF1D, HNRNPA0, EIF1AY, PIP4K2A, HLA-DPB1, PTGS1, SMIM3, PRDX5, RAB5IF, CNRIP1, HMGN2, TWF2, HLA-DRA, DUSP6, PARP14, TUBA1B, IFITM3, AP2S1, BTG1, EAF2, FTL, BMP2K, CD53, SLC12A6, VIM, MPG, PYCARD, APLP2, ARPC1B, TPM1, GNPTAB, NUP214, ATP5MC3, TSPO, TYROBP, SYK, SNX5, RGS18, CST3, STAT5A, H1-3, PTPRC, DEK, MZB1, AGTRAP, KLF6, TKT, UNC93B1, SOS1, HLA-DPA1, S100A9, CD79B, PSME2, CTSB, ACSM3, TFDP2, COX8A, TCIRG1, RPL5, B3GALNT1, PGLS, TUBA1C, GMCL1, EEF2, CRIP1, PRDX1, ZFPM1, ICAM3, CALM1, RNASE2, NKG7, LXN, H2AC6, TFR2, MAFF, ELANE, EMILIN2, RGS19, TNFAIP8, ARPC3, PROK2, GATA1, GRN, SLC26A2, LIMS1, SLC38A1, CDK6, PLD3, IGLL1, NFIX, HMGB1, RNF125, S100A4, REXO2, TRIM38, HLA-DQB1, TAX1BP1, LY6E, ANXA2, MAPRE2, TESPA1, ITGA2B, HMGB2, LAPTM4A, S100A8, MPO, EVI2A, NT5C3A, GUCY1A1, TNFAIP2, DUSP23, CYBA, H1-2, ANXA6, RGS10, RPL37A, CD52, KLF1, TNFRSF1A, ARMC8, ARPC5, FAM117A, PKM, KCNH2, ATG3, MYB, KLF10, SPI1, PTPRE, ARRB2, CD44, RNF213, ALCAM, CSF3R, SLC40A1, CTSZ, SYAP1, EIF1B, DIAPH2, FTH1, TUBA1A, PSME4, NAP1L1, NFE2, GDF11, TNFSF13B, MYCN, SQOR, MSI2, SAMHD1, RPS29, ZFP36, CAP1, RSBN1, CTSG, S100A10, HOXA10, SIAH2, CD96, IGFBP7, SNX10, SPINK2, PDZD8, ADA, RIPOR2, FBXO7, PLP2, AZU1, NAAA, ZMYND8, KCNAB2, CASP1, NPC2, MYO1G, LRRFIP1, ITGA4, CSTB, EMB, ZNF431, MT2A, ENO1, SELPLG, HACD1, PYGL, TMSB10, SORL1, PRKACB, USP48, HLA-DRB1, PSMB8, TP53INP1, MNDA, SLC38A2, VAMP8, PLEK, GYPC, CSF2RB, H2BC21, PIK3R1, TOPORS, MYADM, GLRX, CASP3, SERINC3, CNPY3, LGALS1, TMPO, RNASET2, NT5M, CCND3, ATP2B1, CAMLG, PGAM1, CD33, HLA-DMA, AIF1, S100Z, PRAM1, MAN2A2, EGFL7, CSTA, NUDT1, PCNA, OAZ2, IRF2BP2, ZNF331, PLAC8, GATA2, CAPG, CYTL1, SSX2IP, GLIPR2, DTD1, PLIN2, TSC22D1, TPP1, IFI16, RPS27, ZBTB16, CFP, PRKAR2B, LTBP1, ATF7IP2, STAM, ST8SIA6, EVI2B, FABP5, AHNAK, LDB1, MGST1, CFD, ELF1, SH3BGRL3
Column: 41467_2023_36969_MOESM6_ESM.xlsx-NPM1_cl9_res_0_6-gene
Caption: To investigate intra-tumor heterogeneity, we merged all 4**2**  Supplementary Data 2

Paper: PMC9995364 (part 4 of 6)
